Paper: PMC11748441
Gene lists read by software from the paper's tables and supplementary files (Rummagene). Names were converted to human gene symbols, whatever the organism studied; row order is not kept.

Column: mental_v12i1e57795_app2.docx-3-S34_AND_S35_AND_S36
Genes (19): RPS27 RPS24 PSMD1 RPS28 RPS17 RPS29 RPS23 RPS15 RPS19 RPS18 RPS25 RPS21 RPS13 RPS26 RPS20 RPS5 HTR1E FAU RPS16
